Paper: PMC8890866
Gene lists read by software from the paper's tables and supplementary files (Rummagene). Names were converted to human gene symbols, whatever the organism studied; row order is not kept.

Column: BMRI2022-1433221.nxml--Gene
Caption: gene, using the cycle threshold (Ct) method. Primers and work conditions are described in **Table 1**  Expression primers sequences and qPCR cycle conditionsAKTForward 2ReverseCFL1P15P21CDK2CDK4VEGFENOSP38ERKITGB1FAKSRC18S
Genes (9): CDK4, CDK2, ENO4, AKT1, PTK2, VEGFA, SRC, ITGB1, CFL1
